Gene lists read by software from the paper's tables and supplementary files (Rummagene). Names were converted to human gene symbols, whatever the organism studied; row order is not kept.

Genes (5): HMOX1, NQO1, RPL13A, B2M, SDHA
Column: mmc1.docx-0-Target_gene
Caption: Multimedia component 1

Paper: PMC7502377
